Paper: PMC4368847
Source: Rummagene, which extracts columns of genes from supplementary tables. Genes are given as human symbols even where the study used another organism, and not in the table's order.

Column: 11060_2014_1709_MOESM1_ESM.doc-0-Genes_of_CIN25_score
Caption: Supplementary material 1 (DOC 35 kb)
Genes (5): CCNB2, FEN1, MCM2, PRC1, TOP2A

Column: 11060_2014_1709_MOESM1_ESM.doc-0-Genes_of_CIN25_score_1
Caption: Supplementary material 1 (DOC 35 kb)
Genes (5): CCT5, FOXM1, MCM7, RAD51AP1, TPX2

Column: 11060_2014_1709_MOESM1_ESM.doc-0-Genes_of_CIN25_score_3
Caption: Supplementary material 1 (DOC 35 kb)
Genes (5): CDC45, KIF20A, NCAPD2, RNASEH2A, TTK

Column: 11060_2014_1709_MOESM1_ESM.doc-0-Genes_of_CIN25_score_4
Caption: Supplementary material 1 (DOC 35 kb)
Genes (5): ESPL1, MAD2L1, PCNA, TGIF2, UBE2C
